Source: Rummagene, which extracts columns of genes from supplementary tables. Genes are given as human symbols even where the study used another organism, and not in the table's order.

Genes (44): SPTSSB, FAM222A, LCLAT1, FOXP1, SACK1A, RBM47, DISP1, THOC5, FIGNL1, COL17A1, FOCAD, CNTN5, FER, ENG, GJB3, TCF7L1, PDE4D, PLIN4, RAPGEF4, MLLT10, LOC105379561, IQGAP2, ABLIM2, GRM7, KANK4, NCKAP5, NLRP1, GFOD1, VPS35L, PTPRD, PAK6, PLCB1, NAV1, RYR2, XYLT1, ABR, CDH23, SNTG2, GDF11, CAMKMT, MLLT3, WDFY4, KLHL32, PTPRN2
Column: mmc2.docx-0-Nearst_Gene_s
Caption: Multimedia component 2

Paper: PMC10020007
